Paper: PMC5440281
Source: Rummagene, which extracts columns of genes from supplementary tables. Genes are given as human symbols even where the study used another organism, and not in the table's order.

Column: main.nxml--Gene
Caption: model specification. We compared the estimation and test results for the top meaningful SNPs (**Table 1**)  Meaningful single-nucleotide polymorphisms (SNPs) associated with accelerated cognitive decline and the corresponding regression coefficients for the interaction effects. Minor allele frequency (MAF) is the frequency where the second most common allele occurs in a populationST6GAL1RAB20PDS5BSPSB1BDH1ADARB2
Genes (6): ADARB2, BDH1, PDS5B, RAB20, SPSB1, ST6GAL1
